Source: Rummagene, which extracts columns of genes from supplementary tables. Genes are given as human symbols even where the study used another organism, and not in the table's order.

Genes (8): CCL2 IL10 IL6 GDF15 ROS1 SELP SERPINE1 CRP
Column: 41440_2025_2392_MOESM1_ESM.docx-0-Unnamed_0

Paper: PMC12678181
